Paper: PMC12278708
Source: Rummagene, which extracts columns of genes from supplementary tables. Genes are given as human symbols even where the study used another organism, and not in the table's order.

Column: PROS-85-1121-s001.pdf-1-Gene
Genes (37): AXIN2 CDH1 CDH2 COL1A2 COL3A1 ESR1 F11R FGFBP1 FN1 FOXC2 GLI1 GNG11 HHIP IGFBP4 IL1RN ITGA5 ITGAV JAG1 KDM5C KRT19 KRT7 MAP1B MMP2 MMP3 NONO NOTCH1 OCLN RAC1 SHH SMAD2 SMAD4 SOX10 SPARC SPP1 STAT6 STEAP1 TCF4

Column: PROS-85-1121-s001.pdf-2-Gene
Genes (7): HPRT1 TBP TGFB3 TSPAN13 WNT3A WNT5B ZEB1

Column: PROS-85-1121-s001.pdf-5-Unnamed_0
Genes (14): ABL1 ANAPC2 ATM ATR AURKA AURKB BCCIP BCL2 BIRC5 BRCA1 BRCA2 CASP3 CCNA2 CCNB1

Column: PROS-85-1121-s001.pdf-6-Unnamed_0
Genes (62): CCNB2 CCNC CCND1 CCND2 CCND3 CCNE1 CCNF CCNG1 CCNG2 CCNH CCNT1 CDC16 CDC20 CDC25A CDC25C CDC34 CDC6 CDK1 CDK2 CDK4 CDK5R1 CDK5RAP1 CDK6 CDK7 CDK8 CDKN1A CDKN1B CDKN2A CDKN2B CHEK1 CHEK2 CKS1B CKS2 CUL1 CUL2 CUL3 E2F1 E2F4 GADD45A GTSE1 HUS1 KNTC1 KPNA2 MAD2L1 MAD2L2 MCM2 MCM3 MCM4 MDM2 MKI67 MNAT1 MRE11 NBN RAD1 RAD17 RAD51 RAD9A RB1 RBBP8 RBL1 RBL2 SERTAD1

Column: PROS-85-1121-s001.pdf-7-Unnamed_0
Genes (6): SKP2 STMN1 TFDP1 TFDP2 TP53 WEE1

Column: PROS-85-1121-s001.pdf-24-Unnamed_0
Genes (62): AXIN2 BMP1 BMP2 BMP7 CALD1 CAMK2N1 CAV2 CDH1 CDH2 COL1A2 COL3A1 COL5A2 CTNNB1 DESI1 DSC2 DSP EGFR ERBB3 ESR1 F11R FGFBP1 FN1 FOXC2 FZD7 GEMIN2 GLI1 GNG11 GSC GSK3B HHIP IGFBP4 IL1RN ILK ITGA5 ITGAV ITGB1 JAG1 KDM5C KRT14 KRT19 KRT7 MAP1B MMP2 MMP3 MMP9 MSN MST1R NONO NOTCH1 NUDT13 OCLN PDGFRB PLEK2 PTK2 PTP4A1 RAC1 RGS2 SERPINE1 SHH SMAD2 SMAD4 SNAI1

Column: PROS-85-1121-s001.pdf-25-Unnamed_0
Genes (28): SNAI2 SNAI3 SOX10 SPARC SPP1 STAT3 STAT6 STEAP1 TCF3 TCF4 TFPI2 TGFB1 TGFB2 TGFB3 TIMP1 TMEFF1 TMEM132A TSPAN13 TWIST1 VCAN VIM VPS13A WNT11 WNT3A WNT5A WNT5B ZEB1 ZEB2
